Paper: PMC13642241
Source: Rummagene, which extracts columns of genes from supplementary tables. Genes are given as human symbols even where the study used another organism, and not in the table's order.

Column: 41467_2026_77535_MOESM3_ESM.xlsx-Supplementary_data_5_All_patho-Unnamed_7; 41467_2026_77535_MOESM6_ESM.xlsx-Figure_2-Gene
Genes (47): ACAD9 ACADVL AFG3L2 AKT1S1 BCKDHB CACNA1A CACNA1S CAD CAPN5 CHRNB2 CHRNG CHST5 CLP1 COQ9 DGUOK DNA2 DNMT3B DYRK1A FBN1 GLDC GPHN KCNA10 MAN2B1 MED27 MME PCCB PIGT POLG PSMC1 PSPN PYGB SIM1 SLC27A3 SMPD1 SPG7 STARD3 SUMF2 SUOX TAF10 TFAP2A TMEM43 TTN TUBA3E UNC80 WWOX YWHAG ZNF142
